Paper: PMC11747949
Gene lists read by software from the paper's tables and supplementary files (Rummagene). Names were converted to human gene symbols, whatever the organism studied; row order is not kept.

Column: JCP-240-0-s002.xlsx-Protein_expression_values-Protein
Genes (57): CDKN1B, DCN, CTSB, PRR4, MMP3, SPP1, CCL3, CEACAM5, THBS1, MMP9, PRL, FOXO1, CDK7, AXL, CCL20, NOS3, CA9, ICAM1, CDH5, ESR1, MMP2, HIF1A, HMOX1, IL6, VEGFA, SPARC, LGALS3, GRN, CTSD, CCL2, ERBB2, CCL8, EGFR, LEP, ENO2, MUC1, ERBB4, CDH1, AREG, LUM, CCL7, KLK3, FGF2, COL18A1, ANGPTL4, SELE, CTSS, MET, MUC16, PECAM1, ANGPT1, KLK5, KLK6, VIM, ERBB3, AFP, DLL1
